Paper: PMC5886212
Source: Rummagene, which extracts columns of genes from supplementary tables. Genes are given as human symbols even where the study used another organism, and not in the table's order.

Column: ddx416.nxml--Unnamed_1
Caption: rs499697. This analysis revealed 14 SNPs significantly and independently contribute to hair shape variation (**Table 2**)  Multiple logistic regression for SNPs associated with hair shape variation in 6068 Europeans from QIMRTCHHL1ERRFI1/SLC45A1FRAS1OFCC1WNT10APTK6HOXC13PADI3KRTAPPEX14LINC00708/GATA3LGR4TGFALCE3E
Genes (11): LGR4, TGFA, PADI3, ERRFI1, PTK6, PEX14, HOXC13, GATA3, FRAS1, WNT10A, TCHHL1

Column: ddx416.nxml--Gene
Genes (10): FRAS1, WNT10A, PEX14, LGR4, PADI3, TGFA, PTK6, TCHHL1, HOXC13, LCE3E
